Gene lists read by software from the paper's tables and supplementary files (Rummagene). Names were converted to human gene symbols, whatever the organism studied; row order is not kept.

Genes (5): PDP1 PDK1 PDP2 PDK2 PDK3
Column: 41598_2020_Article_60879.nxml--Primer
Caption: using custom made primers (Table 1) and primers designed based upon previous studies (Table **2**)  Designed primers based on previous studies used for quantitative real-time PCRPDK1PDK2PDK3PDP1PDP2PDH

Paper: PMC7054397
